Gene lists read by software from the paper's tables and supplementary files (Rummagene). Names were converted to human gene symbols, whatever the organism studied; row order is not kept.

Genes (138): ABCC10, ABHD6, ACLY, ACTN4, ADAMTS13, ADD3, ADGRA3, AFF3, AGAP1, AKT2, AKT3, ALDH1L1, ANK3, ANKRD42, AP1S1, AP2M1, ARHGEF12, AURKA, BCKDHA, BLTP1, BRCA1, CADM4, CAP2, CBFB, CCDC90B, CCNF, CDC25C, CEP72, CIART, CUX1, DCUN1D4, DHX34, DLAT, DMC1, DNAJC11, DNAJC7, DOCK5, DOT1L, DTWD2, EIF2AK3, EIF4G3, ELF1, EPB41L2, ERI3, EVI5, FAM169A, FANCA, FARP2, FBXO10, FCHSD2, FGD4, FOXO1, FRYL, G6PD, GOLGA3, H4C9, HADHB, HOMER1, HSF2BP, INTS4, IQGAP1, IQGAP3, KCNMA1, KDM2B, KIAA1549, KIF2C, LATS1, LATS2, LDB2, LIG1, LPCAT1, LRCH3, LUC7L, MAGI1, MCM7, MED24, METAP1, MLLT6, MT2A, MYBL2, MYO10, NCOR1, NCS1, NIN, NLE1, NR3C2, NRF1, NSD2, P2RX4, PARN, PARP12, PDE4DIP, PDE7B, PDE8A, PHC2, PHC3, PHF21A, PICALM, PIGB, PIK3C2B, PITPNB, PLCG2, PPFIBP2, PRKCB, PTBP3, RAB35, RBPMS, RNF170, RNF217, RSBN1, RTN4, SATB1, SEL1L3, SERINC2, SHMT1, SLC10A1, SLC19A2, SLC7A6, SMC6, SMPD4, SMYD3, SPECC1, STK35, SYNE1, TACC3, TAOK3, TEAD1, TM2D1, TM7SF3, TM9SF3, TM9SF4, TMEM131L, TMTC1, TPX2, TSC2, VAC14, WDR4, ZCCHC7
Column: ol-18-05-5255.nxml--Gene_symbol
Caption: in PHC tissues (80 upregulated and 75 downregulated), compared with the paired non-tumorous tissues (**Table III**)  Differentially expressed circRNAsSPECC1PIK3C2BG6PDAP2M1ERI3TMTC1EIF4G3FAM169ALRCH3DMC1DCUN1D4RAB35MLLT6KIF2CABCC10AKT2PHC2CUX1ACLYNLE1BCKDHACIARTTPX2MED24AP1S1DOT1LFBXO10KDM2BHIST1H4IMYBL2SMYD3TSC2KIAA1549SLC7A6CEP72VAC14HOMER1ACTN4SEL1L3DHX34NCS1SMPD4LIG1SERINC2PTBP3WHSC1LPCAT1AGAP1CAP2IQGAP3DNAJC7CDC25CFANCAAFF3TM9SF4HSF2BPBRCA1TACC3MCM7DNAJC11CADM4PARP12P2RX4PHC3NRF1WDR4ZCCHC7GOLGA3AURKASTK35CCNFPDE7BCBFBMAGI1NINANK3ANKRD42ELF1PLCG2ADAMTS13ARHGEF12LATS1MYO10FARP2TM9SF3ADD3GPR125DOCK5AKT3SHMT1SMC6PITPNBEIF2AK3SLC10A1METAP1SYNE1PDE8ARTN4LUC7LDTWD2EEF1DP3ALDH1L1LOC100271836KIAA0922PARNNCOR1LDB2SLC19A2RBPMSHADHBINTS4PRKCBSATB1PDE4DIPFRYLPPFIBP2PHF21ARSBN1KCNMA1TAOK3KIAA1109LATS2PICALMEPB41L2ABHD6TM7SF3CCDC90BTM2D1FCHSD2FOXO1IQGAP1DLATNR3C2RNF170EVI5RNF217TEAD1PIGBFGD4DLEU2MT2A

Paper: PMC6781726
